Paper: PMC5436075 (part 1 of 2)
Source: Rummagene, which extracts columns of genes from supplementary tables. Genes are given as human symbols even where the study used another organism, and not in the table's order.

Column: bcj201732x4.xlsx-Feuil1-Gene
Caption: Click here for additional data file
Genes (2249): A2M, AAGAB, AAK1, AARSD1, ABCA5, ABCA6, ABCC1, ABCC2, ABCC4, ABCD4, ABHD10, ABHD12, ABHD14B, ABHD5, ABI1, ABI3BP, ABR, ABT1, ABTB2, ACBD4, ACOX1, ACP6, ACSL1, ACSM5, ACSS1, ACTN1, ACTN4, ACTR3B, ACTR3C, ACTR5, ACTR8, ADAM11, ADAM12, ADAM9, ADAMDEC1, ADAMTS12, ADAMTS14, ADAMTSL1, ADAT1, ADCY1, ADCY3, ADGRG2, ADK, ADORA3, ADTRP, AFAP1, AFF2, AFF3, AFMID, AGAP1, AGBL2, AGBL3, AGBL4, AGER, AGK, AGMAT, AGPAT3, AGPAT5, AIG1, AKAP14, AKAP17A, AKAP8L, ALAS1, ALDH18A1, ALDH1A3, ALDH1B1, ALDH2, ALDH3A1, ALG1L2, ALKBH1, ALKBH5, ALOX15, ALOX5, AMD1, AMER2, AMIGO2, AMN1, AMPD1, AMT, AMY1A, AMY1B, AMY1C, AMY2A, AMY2B, ANAPC2, ANGPTL2, ANKK1, ANKMY2, ANKRD13D, ANKRD26, ANKRD34B, ANKRD42, ANKRD53, ANKRD6, ANKS1B, ANKS6, ANKZF1, ANOS1, ANTXR1, ANXA6, ANXA7, AP1G2, AP3S1, APBA1, APLF, APOBEC3D, APOBEC3F, APOBEC3G, ARF3, ARF4, ARHGAP11A, ARHGAP12, ARHGAP15, ARHGAP35, ARHGAP39, ARHGAP42, ARHGEF10L, ARHGEF4, ARL11, ARL6IP4, ARL8B, ARMCX6, ARMH3, ARPIN, ARPIN-AP3S2, ARRB1, ARRDC4, ARX, ASAH1, ASAP1, ASAP2, ASB2, ASCC3, ASF1B, ASPM, ASTE1, ATAD2, ATCAY, ATF5, ATG12, ATG16L2, ATG4C, ATG7, ATG9B, ATOH7, ATP13A3, ATP1B3, ATP23, ATP2A3, ATP2B4, ATP4A, ATP6V0A2, ATP6V0D2, ATP6V1A, ATP6V1B2, ATP6V1C1, ATP6V1H, ATP8A2, ATXN1, AXIN1, AZIN2, AZU1, B3GNT5, B3GNT7, B4GALT5, BACE1, BAIAP2L2, BARX2, BBS12, BBS4, BCAT1, BCL10, BCL11A, BCL2, BCL2L1, BCORL1, BDH2, BDNF, BEND5, BET1, BGN, BICDL1, BICRA, BLCAP, BLOC1S2, BLOC1S3, BMAL2, BMI1, BMP1, BMP3, BMPR2, BNC2, BNIPL, BOD1, BOLA1, BORA, BORCS5, BPHL, BPNT1, BRD7, BRF1, BRIP1, BRIX1, BTBD1, BTBD19, BTG2, BTK, BTN2A1, BUB1, BUB1B, C10orf67, C11orf24, C11orf68, C12orf76, C17orf67, C19orf12, C19orf18, C19orf44, C1S, C1orf162, C1orf21, C1orf226, C1orf52, C20orf96, C2orf68, C3, C3AR1, C5AR1, C5orf63, C6orf132, C8orf58, C8orf88, CA13, CA3, CAB39, CAB39L, CACFD1, CACNA1C, CACNA1D, CACNA1E, CACNA1F, CACNG5, CACUL1, CADM1, CADPS2, CALCOCO2, CALHM5, CALML4, CALU, CAMK1, CAMKK2, CAMKMT, CAPRIN1, CAPRIN2, CAPS2, CAPZA2, CARD9, CARMIL1, CARMIL3, CARNMT1, CASP3, CATSPER2, CATSPERG, CBL, CBLB, CBLN2, CCDC112, CCDC116, CCDC121, CCDC125, CCDC136, CCDC138, CCDC142, CCDC150, CCDC170, CCDC174, CCDC180, CCDC25, CCDC30, CCDC42, CCDC50, CCDC59, CCDC6, CCDC92, CCDC97, CCN4, CCN6, CCNA2, CCNB1, CCNB2, CCND1, CCNE1, CCNE2, CCNO, CCNY, CCR1, CCR10, CCR4, CCR8, CCSAP, CCT6A, CD109, CD160, CD1A, CD1C, CD1D, CD226, CD274, CD276, CD28, CD300LF, CD37, CD4, CD55, CD5L, CD70, CD72, CD79A, CD79B, CD86, CDC16, CDC25A, CDC42BPG, CDC42EP3, CDC50A, CDCA2, CDCA8, CDCP1, CDH11, CDHR4, CDIN1, CDK18, CDK19, CDK5RAP1, CDK5RAP3, CDK6, CDKL2, CDKL3, CDKN2C, CDNF, CDON, CDR2, CEBPA, CEL, CELSR1, CEND1, CENPE, CENPF, CENPN, CENPP, CENPT, CENPV, CEP126, CEP170, CEP170B, CEP41, CEP55, CEP89, CEP95, CER1, CERT1, CFAP20, CFAP410, CFAP44, CFAP53, CFAP70, CFH, CFL2, CFLAR, CGAS, CGNL1, CHAC2, CHAF1A, CHAF1B, CHD1L, CHDH, CHEK1, CHI3L1, CHML, CHP1, CHRNA1, CHRNA2, CHRNA5, CHRNA6, CHRNB1, CHST10, CHST14, CHST3, CHSY3, CHTOP, CHUK, CIB2, CILK1, CIMAP3, CIP2A, CIRBP, CIROZ, CIT, CLASRP, CLCF1, CLCN2, CLEC16A, CLEC7A, CLIC4, CLIC6, CLIP2, CLK2, CLK3, CLN6, CLSPN, CLTC, CMBL, CMIP, CMKLR1, CMTM4, CMTM6, CNDP1, CNIH1, CNR1, CNST, COA5, COA7, COG1, COG8, COL11A2, COL12A1, COL14A1, COL18A1, COL1A1, COL1A2, COL28A1, COL4A3, COL5A1, COL5A2, COL6A1, COL6A2, COL6A3, COL6A5, COL6A6, COL8A2, COQ7, COQ8A, COX10, CPM, CPNE3, CPXM2, CRACD, CRADD, CREB3L4, CREBL2, CROCC, CRTC1, CRY1, CRYZL1, CSAD, CSF1, CSF1R, CSF2RA, CSF2RB, CSH2, CSNK1E, CST1, CSTF2, CTAGE8, CTAGE9, CTDSP1, CTDSPL, CTLA4, CTNNA1, CTNNA2, CTNNBIP1, CTNNBL1, CTPS1, CTRL, CTSA, CTSC, CTSD, CTSL, CUL4B, CXCR4, CXXC1, CXXC5, CYBRD1, CYP26B1, CYP27A1, CYP2R1, CYP3A7, CYP4B1, CYP4X1, CYP4Z1, CYP7B1, CYRIB, CYSLTR2, DAB2, DACT1, DAGLA, DAPK1, DCAF8, DCBLD2, DCLRE1A, DCPH1, DCST2, DCTN5, DCUN1D1, DDHD1, DDI2, DDR2, DEDD, DEDD2, DENND10, DENND1B, DENND3, DENND4A, DERL3, DESI1, DFFA, DGAT1, DGKQ, DHCR24, DHPS, DHRS12, DIAPH1, DIAPH2, DIAPH3, DIPK2A, DISP1, DLD, DLGAP5, DLX1, DMAP1, DMRTC1B, DMXL2, DNAH8, DNAI7, DNAJB6, DNAJC12, DNAJC5, DNAL1, DNAL4, DNMT1, DOCK1, DOCK4, DOCK5, DORIP1, DPEP2, DPF2, DPP3, DPYD, DPYSL2, DRAM1, DRC4, DRC8, DSC2, DSCC1, DST, DSTYK, DTL, DTX4, DUSP12, DUSP16, DUSP22, DUSP26, DUSP28, DVL1, DXO, DYNC1H1, DYNC2LI1, DYNLT3, DYRK1B, DYRK4, DYSF, E2F3, E2F5, E2F7, EAPP, EBAG9, ECE1, ECHDC1, ECHDC3, ECI2, ECT2, EDN1, EDN3, EEF1A2, EEIG1, EEPD1, EFCAB12, EFCAB13, EFCAB5, EFHC1, EFNA3, EFNA4, EGR4, EHD4, EID2, EID2B, EIF3A, EIF3J, EIF4E, EIF4ENIF1, EIF4G3, ELAPOR1, ELFN2, ELMOD3, EMD, EML1, EML6, EMP3, ENDOV, ENKD1, ENOPH1, ENPP2, ENTPD1, ENTPD6, ENTPD7, ENTPD8, ENTREP3, EOGT, EPB41, EPB41L3, EPB41L5, EPC1, EPHB2, EPRS1, ERCC4, ERI1, ERI2, ERLIN1, ERO1B, ERP27, ERP44, ESCO2, ESX1, ETF1, ETV7, EVA1A, EXOC3, EXOC4, EXOC5, EXOSC8, EYA3, EZH1, EZH2, EZHIP, F2R, F7, FAM110C, FAM117B, FAM135A, FAM180A, FAM193B, FAM209A, FAM209B, FAM20C, FAM219A, FAM229A, FAM3A, FAM3C, FAM76A, FAM86B1, FANCD2OS, FANCE, FANCF, FANCL, FAP, FAR1, FARP1, FAS, FAT1, FBN1, FBXL13, FBXL18, FBXL22, FBXL6, FBXO16, FBXO2, FBXO22, FBXO43, FBXO44, FBXO45, FBXO47, FBXW11, FBXW8, FCGR2B, FCMR, FCRL1, FCRL2, FCRL3, FCRL4, FCRLA, FCRLB, FERRY3, FGD3, FGFBP3, FGFR1, FGGY, FHAD1, FIRRM, FIZ1, FKBP1A, FKBP1B, FKBP9, FLRT2, FLVCR2, FMN1, FMNL2, FMO5, FMOD, FN1, FNDC1, FNDC3B, FNIP2, FOLR2, FOSL2, FOXB1, FOXJ2, FOXK1, FOXN3, FOXN4, FOXO1, FOXP1, FOXP3, FPR1, FRMD4B, FRS3, FRY, FSBP, FSD1, FSD1L, FSTL1, FUCA1, FUZ, FYB1, FYTTD1, FZD3, G3BP2, GAB3, GABBR1, GABRB2, GALK1, GALK2, GALNT11, GALNT17, GALNT6, GALNT8, GALT, GAPVD1, GART, GAS2L3, GAS7, GASK1B, GATAD2A, GBA2, GCAT, GCNT3, GDF15, GDF7, GDI1, GDPD3, GEMIN8, GEN1, GFI1, GFPT2, GGT1, GH1, GH2, GHDC, GIGYF1, GIN1, GINS1, GINS2, GINS4, GJA1, GJB6, GJC1, GK, GKAP1, GLB1, GLG1, GLI1, GLI2, GLP1R, GLUD1, GNA14, GNAQ, GNAS, GNAZ, GNG10, GNG11, GNGT1, GNMT, GNPDA1, GNS, GOLGA3, GOLGA6L4, GOLGA6L9, GOLM1, GORASP1, GPATCH11, GPBP1, GPC6, GPM6A, GPNMB, GPR137B, GPR141, GPR143, GPR153, GPR160, GPR52, GPR55, GPR65, GPR83, GPRIN3, GPS2, GPX8, GRAMD1C, GREB1L, GREM2, GRIK4, GRIN3A, GRK1, GRM8, GSAP, GSK3B, GSKIP, GSPT1, GSPT2, GSR, GSTM2, GSX2, GTF2IRD2, GTF2IRD2B, GTSE1, GUCY1A1, GUCY1B1, GUCY2C, GXYLT2, GYPE, H1-10, H4C8, HACD2, HADH, HADHA, HADHB, HAMP, HAO2, HAS2, HAUS2, HAVCR2, HAX1, HCLS1, HCN3, HDAC4, HDAC5, HDAC6, HDAC9, HDHD3, HDLBP, HEATR3, HEATR5B, HEG1, HELB, HELLS, HEMK1, HEPH, HEXA, HEXD, HGS, HHATL, HHLA2, HIC1, HIC2, HIGD1A, HINFP, HINT3, HIP1R, HIPK2, HK1, HNMT, HOMER1, HOOK1, HPCAL1, HPGD, HPX, HRH2, HS2ST1, HS3ST3A1, HSD11B1, HSD17B13, HSDL2, HSFX1, HSPA12A, HSPD1, HSPG2, HTR2A, HYAL4, IBTK, ICA1L, ICAM1, ICMT, ICOS, ICOSLG, IDH1, IFIT2, IFIT5, IFT122, IFT27, IFT46, IFT74, IFT88, IGF1, IGF2BP3, IGLL5, IGSF6, IGSF8, IHO1, IL10, IL11RA, IL12A, IL12RB1, IL13RA1, IL17RB, IL18, IL18BP, IL18R1, IL1A, IL1R1, IL1RAPL1, IL2RA, IL2RB, IL40, IL4I1, IL6R, IL6ST, ILDR1, IMPA2, IMPACT, ING1, ING4, INKA2, INO80C, INPP5E, INPP5F, INSIG1, INTS10, INTS7, INTS9, INVS, IPO5, IPO7, IQGAP2, IRAK3, IRS4, ITFG1, ITFG2, ITGA2, ITGAL, ITGAX, ITGB2, ITIH4, ITPK1, ITPR1, ITPRIPL1, IVD, JADE1, JAK2, JAM3, JAZF1, JCAD, JCHAIN, JDP2, KAT5, KAT8, KCNAB2, KCNE3, KCNE4, KCNIP2, KCNJ10, KCNJ11, KCNJ5, KCNK1, KCNMA1, KCTD12, KCTD13, KCTD6, KCTD9, KDM1B, KDM8, KDSR, KHK, KIAA0040, KIAA0513, KIAA1549L, KIAA1755, KIF11, KIF15, KIF18A, KIF20B, KIF23, KIF24, KIF26A, KIF26B, KIF3B, KIRREL1, KIRREL3, KIZ, KLC4, KLF12, KLF2, KLF5, KLF8, KLHDC2, KLHDC9, KLHL18, KLHL2, KLHL41, KLHL5, KLHL7, KLKB1, KMT5B, KNL1, KPNA4, KPTN, KRABD4, KREMEN1, KRT36, KRTCAP2, L2HGDH, L3MBTL3, LAIR1, LAMA4, LAMB2, LAP3, LARGE2, LARP4, LBP, LCE1E, LCK, LCLAT1, LCOR, LCP1, LCP2, LDHB, LEAP2, LEMD2, LENG1, LETM1, LFNG, LGALS4, LGALSL, LGI2, LHX4, LILRB4, LIMA1, LIMD2, LIMK2, LIMS1, LIMS3, LIN7B, LIPC, LIPG, LIPJ, LIPN, LIPT1, LIPT2, LMBR1L, LMNB2, LMNTD2, LMO2, LMO4, LOC102724197, LONRF3, LOXL2, LOXL3, LPAR5, LPCAT2, LPCAT4, LPIN1, LPP, LPXN, LRBA, LRCH1, LRP1, LRP12, LRP8, LRRC1, LRRC15, LRRC2, LRRC23, LRRC25, LRRC27, LRRC32, LRRC34, LRRC37B, LRRC4, LRRC41, LRRC45, LRRC46, LRRC61, LRRC8E, LRTM2, LSM11, LTO1, LUC7L, LUC7L2, LUC7L3, LUM, LY75, LYPD6B, LYPLA1, LYRM9, LYZ, MACF1, MACROH2A1, MAFB, MAGEA2B, MAGEE1, MAGI2, MAML2, MAMLD1, MAN1A1, MAN2A1, MAP1A, MAP1B, MAP1LC3B2, MAP2K1, MAP3K1, MAP3K20, MAP4, MAPK1IP1L, MAPK6, MARVELD2, MAST2, MAST4, MATN1, MCCC2, MCM10, MCM2, MCM4, MCM6, MCMBP, MDFIC, MDN1, MECOM, MED11, MED12L, MED29, MEGF8, MELK, MEPCE, METAP1, METAP1D, METRNL, METTL15, METTL17, METTL21A, METTL2A, METTL8, MFSD1, MGAT4A, MGLL, MIB2, MICAL2, MID1, MIPEP, MITD1, MITF, MKI67, MLLT11, MMP11, MMP14, MMP15, MMP16, MMP19, MMP2, MMP25, MNAT1, MNX1, MOB4, MORC4, MPST, MPZ, MRAS, MRC2, MREG, MRFAP1L1, MRNIP, MROH8, MRPL42, MRPL53, MRPS27, MRPS9, MS4A14, MS4A6A, MSANTD2, MSANTD3, MSH3, MSMP, MSRA, MTCH1, MTERF2, MTHFD1L, MTHFD2, MTHFD2L, MTHFR, MTMR12, MTMR6, MTRFR, MTURN, MUC16, MUC20, MUS81, MXI1, MXRA5, MYC, MYO1E, MYO5B, MYOF, MYOM1, MZF1, N4BP2L1, NAA50, NAALADL1, NACC1, NADK2, NAGA, NALCN, NAMPT, NAP1L4, NAP1L5, NAT10, NAT9, NAV1, NBEAL2, NCAPD3, NCAPG, NCAPH, NCBP1, NCCRP1, NCEH1, NCF1, NCF2, NCF4, NCK1, NCOA5, NCOA7, NDC1, NDRG3, NDRG4, NDUFS2, NECTIN1, NEDD4L, NEIL3, NEK10, NEK6, NEK8, NELFCD, NET1, NETO2, NEURL1B, NEUROG2, NFKB1, NGDN, NHERF4, NHLH1, NHLRC4, NHS, NIBAN1, NIBAN2, NIN, NINL, NIP7, NIPAL2, NIPAL4, NIPSNAP1, NIPSNAP3B, NIT1, NKIRAS1, NKX6-3, NLGN3, NLK, NLRP11, NLRP12, NLRP4, NME7, NMI, NMNAT1, NNT, NOCT, NOD1, NOS1AP, NOTCH1, NOXA1, NPC1, NPEPL1, NPIPA1, NPIPA2, NPIPA3, NPIPA5, NPIPA7, NPIPA8, NPL, NPNT, NPRL2, NRDC, NREP, NRF1, NRG4, NRL, NRM, NRP2, NRSN2, NRTN, NSA2, NSD3, NSF, NSMCE4A, NSUN5, NT5C3A, NT5DC2, NT5DC4, NUAK2, NUDT12, NUDT15, NUDT16, NUDT7, NUDT9, NUP37, NUP58, NUP62CL, NUP85, NUP93, NXF1, NYAP2, ODAD4, ODC1, OFD1, OGDH, OIP5, OLFML2B, OPN3, OR52N4, ORC1, ORC4, OSBP2, OSBPL1A, OSBPL7, OSER1, OSGEP, OSGIN2, OTUD1, OXCT1, P2RX1, P2RY12, P2RY13, P2RY14, PABPC4, PACS1, PACS2, PAEP, PAGE2B, PAGE5, PAICS, PAIP2B, PAK2, PAK3, PAK4, PALD1, PALLD, PANK1, PAPLN, PAPSS1, PAPSS2, PAQR4, PARD3B, PARD6B, PARN, PARP11, PARP12, PARP16, PARP6, PARPBP, PARVA, PATJ, PATZ1, PAX6, PBK, PBLD, PCBP2, PCBP4, PCCB, PCDHA12, PCDHA6, PCDHB10, PCDHB9, PCDHGC3, PCDHGC4, PCDHGC5, PCIF1, PCLAF, PCNT, PCSK1, PCYOX1L, PCYT1A, PDCD1LG2, PDCD2L, PDE3B, PDE4B, PDE4D, PDE6G, PDE8B, PDIA4, PDK2, PDZD2, PEA15, PELI3, PEX5L, PGA4, PGAM1, PGBD1, PGBD2, PGD, PHACTR2, PHC1, PHF1, PHF11, PHF2, PHKA2, PHLDB1, PHTF1, PHTF2, PHYKPL, PI4K2A, PI4K2B, PIERCE2, PIEZO1, PIEZO2, PIF1, PIGC, PIGH, PIGP, PIGQ, PIK3CB, PIK3R3, PIP4K2A, PIP4P2, PIP5K1B, PITPNA, PITPNC1, PITX3, PKHD1L1, PKIA, PKIG, PKMYT1, PLA2G2D, PLA2G6, PLA2G7, PLAC8L1, PLAU, PLAUR, PLBD2, PLCB2, PLCB3, PLCL1, PLCL2, PLCXD1, PLD1, PLEK, PLEKHA1, PLEKHA6, PLEKHB2, PLEKHG1, PLGLB1, PLIN3, PLP2, PLPP5, PLPP6, PLS1, PLXDC2, PLXNC1, PLXND1, PNO1, PNPLA2, PNPLA3, PNRC1, POLM, POLQ, POLR2J3, POLR3B, POLR3GL, POMT2, POSTN, POTEH, POTEM, POU2F2, POU4F1, POU6F1, PPA1, PPAN-P2RY11, PPARA, PPARGC1B, PPFIA2, PPFIBP1, PPHLN1, PPIF, PPIL6, PPL, PPM1F, PPM1H, PPM1K, PPME1, PPOX, PPP1R11, PPP1R13B, PPP1R37, PPP1R3B, PPP1R3E, PPP2R2A, PPP2R3A, PPP2R3B, PPP2R5B, PPP3CA, PRAC2, PRCD, PRDX3, PREX1, PRICKLE1, PRICKLE3, PRIM2, PRKAB2, PRKAR2A, PRKD2, PRKDC, PRKRIP1, PROCA1, PROKR1, PRORP, PROSER2, PRPF3, PRPF40B, PRR11, PRR14, PRRT3, PRSS27, PRTG, PRUNE1, PSAP, PSD, PSMD1, PSPH, PTAFR, PTCD2, PTGFRN, PTGR1, PTGR2, PTGR3, PTK2, PTP4A1, PTPDC1, PTPN14, PTPN21, PTPN22, PTPRF, PUS7, PVALB, PXDN, PXMP4, PYCR2, PYGM, PYGO1, PZP, QPRT, QRICH2, QTMAN, R3HDM1, R3HDM2, RAB10, RAB20, RAB21, RAB27A, RAB31, RAB35, RAB36, RAB38, RAB40C, RAB42, RAB6B, RAB7A, RAB8B, RABEP2, RABGAP1L, RABGEF1, RABL2A, RABL2B, RABL3, RAC3, RACGAP1, RAD18, RAD23B, RAD51AP1, RAD54B, RALB, RANBP2, RAP1A, RAP1B, RAPH1, RARRES1, RASGEF1B, RASGRP1, RASGRP2, RASSF1, RASSF3, RASSF4, RASSF6, RAVER2, RBBP9, RBM22, RBM23, RBM48, RBM4B, RBM6, RC3H2, RCC1, RCE1, RCOR1, RCSD1, RDH14, RDH16, RELA, RELT, REM2, REPS1, RFNG, RFX7, RGL1, RGL2, RGS10, RGS14, RGS20, RHBDF1, RHOH, RHOQ, RHOU, RIBC1, RIMKLB, RIN2, RIPK3, RLN1, RLN2, RMDN1, RMDN2, RNASEH2B, RNASEL, RND2, RNF141, RNF144B, RNF145, RNF167, RNF19B, RNF2, ROR2, RPA1, RPE, RPP21, RPRD1B, RRAGD, RREB1, RRM1, RRM2, RRP1B, RSAD1, RSPH14, RTP4, RUNDC1, RXRA, S100A10, S1PR1, SACK1D, SACK1H, SAMD13, SAMD4A, SAMHD1, SAP30BP, SAYSD1, SCARB1, SCFD2, SCG2, SCN4A, SCO1, SCPEP1, SDC3, SDC4, SDR39U1, SEC62, SECISBP2, SELENOI, SEMA3A, SEMA4A, SEMA4B, SEMA4F, SEMA4G, SEMA5A, SERBP1, SERHL2, SERINC2, SERPINF1, SERTAD2, SERTAD3, SESN2, SESTD1, SETD3, SETD4, SETDB1, SF3B2, SFSWAP, SFXN1, SFXN4, SGCE, SGK1, SGK3, SGMS2, SGPL1, SGPP2, SGSM3, SGTB, SH2B1, SH2B3, SH3GLB2, SH3PXD2B, SH3RF1, SHCBP1, SHE, SHF, SHISA8, SHROOM2, SHROOM3, SIAH1, SIAH3, SIGLEC10, SIGLEC15, SIGLEC8, SIGLEC9, SIK1, SIK3, SIMC1, SIPA1L1, SIRAL1, SIRPA, SIRPB1, SIRPB2, SIRPD, SIRT2, SIRT3, SIT1, SKA2, SKOR1, SLAMF1, SLAMF8, SLC12A2, SLC12A7, SLC12A8, SLC16A1, SLC16A10, SLC16A13, SLC18B1, SLC19A1, SLC19A2, SLC1A3, SLC20A2, SLC22A23, SLC22A5, SLC23A1, SLC23A3, SLC24A3, SLC25A14, SLC25A17, SLC25A20, SLC25A24, SLC25A25, SLC25A27, SLC25A35, SLC25A43, SLC26A11, SLC26A8, SLC29A1, SLC29A2, SLC2A1, SLC2A10, SLC2A11, SLC2A9, SLC30A6, SLC31A1, SLC31A2, SLC35A1, SLC35E1, SLC35F2, SLC35H1, SLC37A2, SLC39A11, SLC39A14, SLC45A4, SLC4A11, SLC4A5, SLC5A12, SLC6A16, SLC6A6, SLC6A7, SLC71A2, SLC7A1, SLC7A2, SLC7A5, SLC7A6, SLC7A7, SLC9B2, SLCO2B1, SLCO4A1, SLCO5A1, SLIT2, SMAD3, SMAGP, SMARCA4, SMARCC1, SMARCE1, SMOC2, SMPD3, SMYD2, SMYD5, SNAP23, SNAP47, SND1, SNRNP70, SNTB2, SNX24, SNX25, SNX29, SNX33, SNX5, SOAT1, SOCS4, SOCS5, SORD, SOWAHC, SOX12, SOX4, SP140L, SP5, SP9, SPACA9, SPAG1, SPAG8, SPARC, SPART, SPATA18, SPATA20, SPATA6L, SPATS2, SPATS2L, SPDYE5, SPECC1, SPG7, SPIB, SPINT1, SPMIP4, SPN, SPPL2A, SPPL2B, SPRYD7, SPSB1, SPTAN1, SRD5A1, SREBF1, SRGAP3, SRPK1, SRSF5, SRSF7, SSC5D, SSTR2, ST14, ST3GAL2, STAC, STAM, STAT3, STEAP1B, STEAP3, STK10, STK25, STK33, STK39, STOX1, STPG1, STRADB, STT3B, STX10, STX12, STX6, STYX, SUCLG2, SUGCT, SULF1, SULT1C2, SUMO4, SUPT3H, SUV39H2, SYCP3, SYDE1, SYNCRIP, SYNE1, SYNGR3, SYP, SYT11, SYTL4, SYVN1, TACC1, TAF13, TAF7, TAFA4, TAGAP, TANC2, TAOK3, TAPT1, TBC1D1, TBC1D14, TBC1D16, TBC1D19, TBL1XR1, TBX20, TBX6, TBXAS1, TCAF2, TCAP, TCEA2, TCEAL1, TCEAL3, TCEAL4, TCEAL5, TCEAL6, TCEANC, TCF4, TCFL5, TCL1A, TCL1B, TCN2, TCP10L, TCP11L1, TCTN2, TDP1, TDRD1, TDRD3, TDRD6, TEAD1, TEC, TENT5A, TEPSIN, TERF2, TESC, TESK1, TESMIN, TEX11, TEX15, TEX9, TFAP2E, TFDP1, TFEC, TFRC, TGFA, TGIF1, TGM2, THAP2, THBS2, THNSL1, THOC1, THUMPD2, THUMPD3, THY1, TIAM1, TIAM2, TICRR, TIFAB, TIGAR, TIGD1, TIGD2, TIGD3, TIGD7, TIGIT, TIMP2, TINF2, TJAP1, TKT, TLE5, TLNRD1, TLR2, TLR4, TM2D1, TM2D3, TM6SF1, TM9SF3, TMCO2, TMEM117, TMEM119, TMEM132A, TMEM134, TMEM135, TMEM143, TMEM144, TMEM150A, TMEM150B, TMEM170B, TMEM175, TMEM176B, TMEM178A, TMEM222, TMEM243, TMEM25, TMEM266, TMEM31, TMEM33, TMEM51, TMEM59L, TMEM62, TMEM79, TMEM80, TMEM81, TMEM86A, TMEM87B, TMEM8B, TMEM94, TMPPE, TMPRSS4, TMT1A, TMTC1, TMUB2, TMX1, TNFRSF10B, TNFRSF10C, TNFRSF18, TNFRSF1B, TNFRSF8, TNFSF13B, TNIP3, TNKS, TOP6BL, TOR2A, TOX, TPBG, TPCN2, TPM4, TPMT, TPP1, TRAF1, TRAF3, TRAF5, TRAF7, TRAK1, TRERF1, TRIB1, TRIM13, TRIM14, TRIM24, TRIM3, TRIM39, TRIP12, TRIT1, TRMT10B, TSGA10, TSHR, TSHZ3, TSKU, TSLIG3B, TSLIG3C, TSPAN3, TSPAN5, TSPAN6, TSPYL2, TTBK1, TTC21A, TTC28, TTC31, TTC32, TTC38, TTK, TTYH2, TTYH3, TUBD1, TUBG2, TULP4, TXNDC16, TXNRD1, UBA7, UBD, UBE2E2, UBE2E3, UBE2N, UBE3D, UBQLN1, UCN, UFSP2, ULK1, UNC119, UNC13B, UNC5B, UQCRH, UROS, USB1, USF1, USP21, USP44, USP46, USP48, USP49, UTP3, VAMP2, VANGL2, VASH1, VASH2, VCAN, VCL, VCX2, VDAC1, VDR, VILL, VKORC1L1, VN1R2, VNN1, VPREB1, VPS37D, VPS52, VPS54, VRK1, VWA3A, VWA5A, WAPL, WASF2, WBP2NL, WDFY3, WDHD1, WDR12, WDR13, WDR19, WDR41, WDR45, WDR6, WDR62, WDR91, WDSUB1, WEE1, WIPF1, WNK1, WNT4, WNT5A, WRN, WWC2, XK, XKR8, XKRX, XPO6, XYLT2, YAE1, YAF2, YARS1, YES1, YJU2B, YPEL1, YPEL3, YPEL5, YWHAG, ZBED11, ZBED5, ZBTB10, ZBTB18, ZBTB22, ZBTB38, ZBTB45, ZBTB46, ZC3H12B, ZC3H12C, ZC4H2, ZCCHC24, ZCWPW1, ZDHHC14, ZDHHC3, ZFAND2A, ZFAND4, ZFHX4, ZFP69B, ZHX3, ZKSCAN3, ZMIZ1, ZMYND10, ZNF106, ZNF133, ZNF165, ZNF181, ZNF19, ZNF202, ZNF22, ZNF222, ZNF226, ZNF233, ZNF263, ZNF284, ZNF296, ZNF3, ZNF329, ZNF337, ZNF343, ZNF350, ZNF395, ZNF396, ZNF416, ZNF418, ZNF419, ZNF446, ZNF497, ZNF512, ZNF540, ZNF547, ZNF554, ZNF559, ZNF565, ZNF574, ZNF606, ZNF609, ZNF618, ZNF639, ZNF652, ZNF671, ZNF691, ZNF692, ZNF697, ZNF7, ZNF704, ZNF709, ZNF710, ZNF747, ZNF75A, ZNF768, ZNF773, ZNF775, ZNF790, ZNF814, ZNF830, ZNF93, ZNG1A, ZRANB3, ZRSR2, ZSCAN2, ZSCAN26, ZSWIM7, ZWILCH
